Paper: PMC8292061
Source: Rummagene, which extracts columns of genes from supplementary tables. Genes are given as human symbols even where the study used another organism, and not in the table's order.

Column: ECAM2021-5597586.nxml--Gene_name
Caption: 1 (AKT1), mitogen-activated protein kinase 3 (MAPK3), and vascular endothelial growth factor A (VEGFA) (**Table 2**)  Basic information about the 5 core targetsPIK3R1SRCAKT1MAPK3VEGFA
Genes (5): AKT1 MAPK3 PIK3R1 SRC VEGFA
